Paper: PMC12848922
Source: Rummagene, which extracts columns of genes from supplementary tables. Genes are given as human symbols even where the study used another organism, and not in the table's order.

Column: Table_1.DOCX-0-Participant
Genes (8): C2, C3, C4A, C5, C6, C7, SLC10A4, SLC10A7
